Gene lists read by software from the paper's tables and supplementary files (Rummagene). Names were converted to human gene symbols, whatever the organism studied; row order is not kept.

Genes (37): TOLLIP, TAB1, TIRAP, TLR8, TLR7, TLR1, MAP3K8, FADD, TLR3, AKT1, RAC1, TRAF3, CASP8, TICAM1, IRF5, IL1B, IRF7, NFKB1, TAB2, TLR9, IL6, IL12B, IRAK4, CD40, FOS, CXCL8, IL12A, TRAF6, RIPK1, IKBKG, IRAK1, IRF3, JUN, TBK1, IKBKE, STAT1, TLR2
Column: 41598_2018_Article_23667.nxml--Name
Caption: against both bacteria and viruses. In the lumpfish transcriptome, 13 TLRs were identified; TLR1, **2**  Verified TLRs in lumpfish and genes in TLR signaling pathwayE-valueTLR1TLR2TLR3TLR5MTLR5STLR7TLR8TLR9TLR13TLR14TLR21TLR22TLR28LBP/BPIAKT1CASP8FADDIKKaIKKbIKKbIKKEIRAK1IRAK4IRF3IRF5IRF7M3K7MAP3K8MK01MK08MP2K1MP2K2MP2K3MP2K4MP2K6MP2K7MyD88NEMONFKB1P3KCAP85APMK1RAC1RIPK1STAT1TAB1TAB2TBK1TF65TICAM1TIRAPTOLLIPTRAF3TRAF6CC-likeCXC-likeIL12AIL12BIL1BIL6IL8JUNnIL1F1TNFaFOSCD40CD80/86

Paper: PMC5869700
